Source: Rummagene, which extracts columns of genes from supplementary tables. Genes are given as human symbols even where the study used another organism, and not in the table's order.

Genes (13): ABCG2, AHR, AKAP6, BDNF, CYP1A2, EFCAB5, GCKR, MC4R, MLXIPL, OR8U8, POR, SEC16B, TMEM18
Column: fendo-12-768529.nxml--Closest_gene
Caption: Detailed information on the relationship between the selected SNPs and exposures is shown in **Table 1**  Characteristics of SNPs for habitual coffee consumption from the GWAS meta-analysisSEC16BTMEM18GCKRAHRMLXIPLPOROR8U8AKAP6CYP1A1/2MC4RSPECC1L-ADORA2AABCG2BDNFCYP1A2EFCAB5

Paper: PMC8631393
